Source: Rummagene, which extracts columns of genes from supplementary tables. Genes are given as human symbols even where the study used another organism, and not in the table's order.

Genes (1289): ABCB1, ABCB10, ABCC4, ABCD2, ABHD5, ABLIM1, ABTB3, ACADM, ACADSB, ACER3, ACP3, ACSL1, ACSS2, ACVR2B, ADAM23, ADAMTSL4, ADAP1, ADAP2, ADCY3, ADCY7, ADGRE1, ADGRE2, ADGRG3, ADM, ADM2, ADSS2, AFDN, AGA, AGPAT2, AGPAT5, AGTRAP, AHSP, AIDA, AIF1, AK5, AKAP11, AKTIP, ALDH1A1, ALDH3B1, ALDH5A1, ALPK1, AMIGO1, ANK1, ANKHD1, ANKLE1, ANKRD13C, ANKRD22, ANKRD28, ANKRD36C, ANO10, ANPEP, ANXA2, ANXA5, AP1AR, AP1S3, AP5B1, APC, APOBEC3A, APOBR, AQP3, AQP9, ARFGEF1, ARFGEF2, ARHGAP26, ARHGAP5, ARHGEF4, ARHGEF40, ARID3A, ARL11, ARMC1, ARPC1B, ARRDC3, ASCC3, ASGR1, ASGR2, ASRGL1, ATAD2, ATE1, ATF2, ATF3, ATG9A, ATL2, ATOSA, ATOSB, ATP10D, ATP11B, ATP5ME, ATP6V0A1, ATP6V0D1, ATP8A1, ATP8B1, ATP8B2, ATP9A, ATRN, AVIL, AXIN2, B3GNT2, BASP1, BATF, BATF3, BAZ1A, BBS10, BCAT1, BCL2A1, BCL2L1, BCL3, BCL6, BCL9, BCL9L, BDH2, BECN1, BICRAL, BIRC5, BLOC1S1, BLTP1, BLVRA, BLVRB, BMPR2, BORA, BPGM, BRI3, BRPF3, BST1, BST2, BTAF1, BTBD3, C16orf54, C19orf38, C1GALT1, C1QA, C1QB, C1QC, C1QTNF6, C21orf91, C3AR1, C5AR1, C5AR2, C6orf120, C9orf78, CA1, CA13, CAAP1, CACHD1, CACNA1A, CAMK2D, CAMK4, CAMP, CAMSAP2, CAPG, CARD9, CARNMT1, CASD1, CASP1, CASS4, CBLL1, CCDC141, CCDC142, CCDC200, CCDC88A, CCL28, CCNK, CCNT2, CCPG1, CCR1, CCR2, CCR4, CD14, CD151, CD163, CD200R1, CD27, CD28, CD300C, CD300E, CD300H, CD302, CD34, CD36, CD38, CD3G, CD5, CD63, CD8A, CD8B2, CD9, CDA, CDC14A, CDC34, CDC42EP3, CDC42EP4, CDC42SE2, CDCA7L, CDK14, CDK17, CDK5R1, CDKN1C, CDKN2AIP, CDR2, CEACAM3, CEACAM4, CEBPB, CEBPD, CENPC, CEP120, CEP128, CERS2, CERS6, CETP, CFAP298, CFAP97, CHML, CHMP4A, CHST10, CILK1, CIMAP1B, CKAP2, CKAP4, CLC, CLDND1, CLEC12A, CLEC1B, CLEC4D, CLEC4E, CLINT1, CLMN, CLPX, CLSPN, CLU, CMPK2, CMTM5, CMTR2, CNOT1, CNPY2, CNTLN, CNTRL, COG5, COL6A2, COL6A3, CORO2A, CORO7, COX11, CPLANE1, CPT1A, CR2, CREB5, CREBL2, CREG1, CRISPLD2, CRTAM, CRY1, CSF3R, CSGALNACT1, CSGALNACT2, CSNK2B, CSTA, CTBS, CTIF, CTNNA1, CTSA, CTSB, CTSD, CTSF, CTSO, CTU1, CXCR1, CYFIP1, CYP1B1, CYP27A1, CYSTM1, DACH1, DCAF17, DCHS1, DCK, DCUN1D4, DEFA1, DEFA1B, DEFA3, DENND11, DENND6A, DENND6B, DGAT2, DIMT1, DIPK1A, DIXDC1, DLAT, DMPK, DMTN, DMXL1, DNAAF10, DNAJC14, DOCK10, DOCK5, DOCK9, DOK1, DOK3, DOP1A, DPH6, DPM2, DPP4, DPY19L4, DRC2, DRC8, DSC1, DTD2, DUSP14, DUSP16, DUSP18, DUSP3, DUSP6, DYRK2, DYSF, E2F2, EBLN2, EDAR, EDEM1, EFCAB14, EFNA1, EHBP1L1, EIF2AK2, EIF3L, ELAPOR2, ELF1, EMILIN2, ENPP4, EPB41L3, EPB42, EPC2, EPHA1, EPHA4, EPHX1, EPHX2, EPN1, EPPK1, ERAP1, ERBIN, ERCC5, ERCC6L2, ERICH1, ERVH48-1, ESAM, ESCO1, ESF1, ESYT2, ETAA1, ETFBKMT, ETS1, EXTL2, F13A1, F5, FAH, FAM107B, FAM111B, FAM13B, FAM171A1, FAM20C, FAM89A, FAM89B, FAM8A1, FANCM, FAXDC2, FBLN7, FBN2, FBXL14, FBXL18, FBXL3, FBXO30, FBXO6, FCER1A, FCER1G, FCGBP, FCGR1A, FCGR2A, FCGR3B, FCN1, FCRL2, FCRL6, FEM1A, FES, FFAR2, FGD2, FGD4, FGFBP2, FKBP8, FLVCR2, FNDC3A, FOLR3, FOS, FOXO3B, FPR1, FPR2, FRMD4A, FRS2, FSTL3, FTL, FUBP3, FUT7, FZD6, G2E3, GAB2, GAL3ST4, GALK1, GALNT11, GALNT12, GAS6, GAS7, GASK1B, GBGT1, GBP3, GCA, GCNT4, GCSAM, GFI1, GFOD1, GGACT, GIMAP6, GLIPR2, GLT1D1, GLUL, GMPR, GNA15, GNG2, GNPDA2, GNPNAT1, GOLGA7, GOLGA8B, GPA33, GPR15, GPR162, GPR183, GPR35, GPX7, GRAP, GRINA, GRIP1, GRPEL2, GSDMB, GSTCD, GZMA, GZMK, H1-2, H2AJ, H2BC5, H4C8, HAAO, HAL, HAUS3, HBA1, HBA2, HBB, HBD, HBG1, HBG2, HBM, HBP1, HBQ1, HCFC2, HCK, HELB, HELQ, HELZ2, HERC5, HES1, HIBADH, HIF1A, HIP1, HIPK1, HIVEP1, HIVEP2, HK3, HLCS, HLTF, HLX, HMBOX1, HMG20A, HMOX1, HOMER3, HOOK1, HOOK2, HOOK3, HP, HPCAL4, HPGD, HPS3, HRH2, HSBP1L1, HSP90AA1, HSPA13, HSPA6, IBTK, ICAM2, ICOS, IDH1, IFI27, IFI35, IFI44, IFI44L, IFI6, IFIT1, IFIT1B, IFIT2, IFIT3, IFITM2, IFITM3, IFT80, IGF1R, IGF2BP2, IGSF6, IKZF2, IKZF5, IL1B, IL1RAP, IL1RN, IL23A, IL2RB, IMPA2, IMPACT, IMPDH1, INAFM1, INKA2, INPP4B, IRAG1, IRAK1BP1, IRAK2, IRAK3, IRF1, IRF7, IRF9, ISG15, ISOC1, ITGA4, ITGA6, ITGAM, ITGB1, ITGB7, ITK, ITPR3, ITSN1, IVNS1ABP, JAM3, JAML, JDP2, JOSD2, JRKL, KBTBD4, KCNA3, KCNE3, KCNJ15, KCNJ2, KCNK6, KCNMB1, KCNQ5, KDM3A, KIAA0930, KIAA1143, KIAA1671, KIF13A, KIFBP, KLC1, KLF1, KLF11, KLF12, KLF16, KLF3, KLHL3, KLHL9, KLRC1, KLRG1, KLRK1, KNOP1, KPNA6, KPTN, KRT1, LANCL1, LATS1, LBH, LBR, LCLAT1, LDLRAD4, LEF1, LEPROTL1, LGALS1, LGALS3, LGALS9, LHFPL2, LIG4, LILRA1, LILRA2, LILRA5, LILRA6, LILRB1, LILRB2, LILRB3, LILRB4, LIMA1, LIN9, LMAN1, LMBR1, LMLN, LMO2, LOC102724594, LOXL3, LPAR2, LPCAT3, LRFN4, LRG1, LRIG1, LRP1, LRP3, LRP6, LRRC25, LRRC37B, LRRC51, LRRC8C, LRRFIP1, LRRN3, LSR, LST1, LTB4R, LTBR, LTF, LY6E, LY96, LYL1, LYSMD3, LZTR1, MAFB, MAFG, MAGI3, MAML2, MAN1C1, MANEA, MAP10, MAP3K11, MAP3K20, MAP3K6, MAP4K3, MAPK6, MARCO, MARS2, MAT2B, MATCAP1, MBNL2, MBOAT7, MBTD1, MCEMP1, MCFD2, MCM9, MEF2A, MEMO1, MEST, METRNL, MEX3C, MFAP3, MGAT4A, MGST1, MGST2, MICAL2, MIIP, MILR1, MIMS2, MINPP1, MKNK1, MKRN2, MLKL, MMP25, MNDA, MON2, MORC3, MPHOSPH8, MPP7, MRAS, MRC2, MREG, MROH6, MRPL50, MRPS22, MRTFB, MS4A4A, MS4A7, MSH2, MSRB1, MTARC1, MTERF2, MTF1, MTMR11, MTPAP, MTUS1, MVB12A, MX1, MX2, MXD1, MYB, MYEF2, MYL4, MYOF, MYSM1, N4BP2L2, NABP1, NACC2, NAGK, NAIP, NAMPT, NBEA, NCAPD3, NCAPG2, NCF2, NCF4, NCK1, NCOA2, NDFIP2, NECTIN2, NEDD1, NEK7, NELL2, NEMP1, NET1, NEURL1, NEXN, NFAM1, NFE2, NFIX, NFKBIB, NFYA, NIBAN1, NIBAN2, NICOL1, NIF3L1, NIPA1, NKD1, NLRC3, NLRC4, NLRP12, NNT, NOCT, NOD2, NOG, NPAS2, NPAT, NPHP3, NPL, NPRL3, NQO2, NR1D2, NR2C2, NRG1, NRGN, NRIP1, NT5E, NTNG2, NUCB1, NUDT16, NUP153, NUP54, OAS1, OAS3, OASL, OGFR, OLFM2, OSBP2, OSCAR, OSM, OTOF, OTUD4, OTUD6B, P2RX7, P2RY14, P2RY2, PABIR1, PADI2, PALB2, PALS1, PANK4, PAQR3, PAQR8, PARL, PARM1, PARP9, PARVG, PASK, PAWR, PDCD4, PDE1B, PDE3B, PDE4A, PDE4B, PDE4D, PDGFD, PDIK1L, PDLIM5, PDLIM7, PDXK, PDZD8, PDZK1IP1, PEAK3, PELI3, PER2, PEX3, PFKFB4, PGD, PGPEP1, PHC3, PHETA1, PHF2, PHIP, PHLDB2, PHOSPHO1, PIBF1, PIGK, PIGL, PIGW, PIK3IP1, PIK3R1, PIKFYVE, PILRA, PIM1, PIM3, PKIA, PKM, PLAUR, PLB1, PLBD1, PLCL1, PLCXD2, PLD1, PLEKHO2, PLIN3, PLOD1, PLPP6, PLPPR2, PLSCR1, PLVAP, PLXND1, POFUT3, POLR2J3, POMGNT2, POU2F2, POU5F2, PPBP, PPIG, PPM1N, PPP1R15B, PPP1R2B, PPP2R2B, PRAM1, PRKAA1, PRKACB, PRKAR2A, PRKCD, PRKCH, PRKD3, PRMT9, PROCA1, PRPF39, PRR11, PRR29, PRRG4, PRSS23, PSPN, PSRC1, PTAFR, PTBP2, PTCH1, PTGDR, PTGER4, PTK6, PTMS, PTPN11, PTPN22, PTPRC, PTPRK, PTPRM, PXYLP1, PYCARD, PYGL, QPCT, R3HDM1, RAB20, RAB27A, RAB31, RAB32, RAB34, RAB3D, RAB3IP, RAB43, RAB5C, RAB8B, RABAC1, RAC1, RAD21, RAMAC, RANBP6, RAP2A, RASA1, RASA2, RASGRP1, RASGRP4, RASSF3, RASSF4, RBL1, RBL2, RBM43, RBM47, RBPJ, RCAN3, RCN2, RCN3, RECK, RECQL, RESF1, RETN, REV3L, RFC3, RFFL, RFX7, RGCC, RGL1, RGPD8, RGS16, RGS2, RHD, RILP, RIN1, RIN2, RINT1, RLIG1, RMP64, RNASE2, RNF138, RNF144A, RNF149, RNF175, RNF24, RNF38, ROBO1, ROGDI, RORA, RORC, RRAS, RRBP1, RRP12, RSAD2, RSKR, RSPH3, RTN2, RUNX2, RXRA, RYK, S100A10, S100A11, S100A12, S100A4, S100A6, S100A8, S100A9, S100P, S100Z, S1PR1, SACM1L, SACS, SALL2, SAMD3, SAMD4A, SAMHD1, SARDH, SATB1, SBNO2, SCAF8, SDC3, SDR42E1, SEC23A, SECTM1, SELENBP1, SEMA4A, SENP7, SERINC2, SERPINA1, SERPINB1, SERPINB6, SERPING1, SERTAD1, SGMS1, SH2B2, SH3BP1, SH3YL1, SHPRH, SHROOM1, SIGLEC1, SIGLEC14, SIGLEC16, SIGLEC7, SIGLEC9, SIL1, SINHCAF, SIPA1L2, SIRPA, SKAP2, SKIC3, SLAIN1, SLC11A1, SLC12A9, SLC14A1, SLC15A2, SLC15A3, SLC16A1, SLC16A3, SLC23A2, SLC24A4, SLC25A15, SLC25A23, SLC25A37, SLC25A39, SLC2A6, SLC31A1, SLC35D1, SLC36A1, SLC38A1, SLC38A2, SLC39A10, SLC39A6, SLC40A1, SLC43A3, SLC4A1, SLC60A2, SLC7A7, SLC7A8, SLCO3A1, SLCO4C1, SLX9, SMAD1, SMAD7, SMARCAD1, SMCO4, SMIM5, SMOX, SNCA, SOCS1, SOCS3, SORT1, SOS2, SP110, SP4, SPAG16, SPATS2L, SPI1, SPIN1, SPINT1, SPON1, SPRY2, SPTB, SPTBN1, SRBD1, SRGAP2B, SRGAP2C, SSBP2, ST6GAL1, STAB1, STAC3, STAG1, STAT3, STEAP4, STK3, STRADA, STXBP2, STXBP5, STYX, SUCLG2, SUCO, SULT1A1, SUN1, SUSD3, SYTL2, TAB2, TACC1, TAF2, TAGAP, TAL1, TALDO1, TANC2, TASOR2, TASP1, TBC1D4, TBC1D9, TBCCD1, TBXAS1, TC2N, TCAF2, TCEA1, TCF12, TCF7L2, TCIRG1, TCN2, TCTN2, TDRD9, TDRKH, TENT5A, TESC, TESPA1, TET1, TEX2, TFB2M, TGFBI, TGFBR1, TGFBR2, TGM2, THAP12, THAP5, THEMIS, THEMIS2, TIGAR, TLR2, TM9SF1, TMA7B, TMCC1, TMEM106A, TMEM106B, TMEM121B, TMEM123, TMEM128, TMEM14A, TMEM150B, TMEM176A, TMEM176B, TMEM184C, TMEM209, TMEM263, TMEM38A, TMEM63C, TMEM86B, TMOD1, TNFAIP3, TNFRSF10C, TNFRSF1B, TNFRSF8, TNFSF13B, TNIK, TNKS2, TNNT1, TNS1, TOB1, TOM1, TOR1AIP1, TOR4A, TOX, TP53I3, TPP2, TRAP1, TRAPPC5, TRAPPC8, TRAT1, TREM1, TRIB2, TRIM23, TRIM25, TRIM32, TRIM37, TRIM56, TRIM58, TRIQK, TRMT11, TRMT61B, TRPM7, TRUB1, TSC22D2, TSHZ3, TSPO, TSPYL4, TUBB2A, TUBGCP5, TVP23B, TWSG1, TXNDC16, TYMP, TYROBP, UBE4A, UBR3, UBTD1, UFM1, ULK2, USP25, USP34, USP37, USP38, USP46, USP53, USP8, VASH1, VCAN, VDR, VIM, VNN1, VPS13B, VPS54, VPS9D1, VSTM1, VWA8, WAPL, WARS1, WASF1, WDFY3, WDHD1, WIPF2, WSB1, WWP1, XAF1, XPO4, XPR1, YBX3, YES1, YIPF4, YPEL2, ZBED3, ZBTB1, ZBTB18, ZBTB2, ZBTB20, ZBTB21, ZBTB38, ZBTB41, ZBTB47, ZBTB6, ZBTB7A, ZC3H11B, ZCCHC14, ZCCHC4, ZDBF2, ZDHHC17, ZDHHC2, ZDHHC20, ZEB1, ZFAND1, ZFHX3, ZFP1, ZFP30, ZFP36L2, ZFR, ZKSCAN7, ZMYND11, ZNF100, ZNF107, ZNF140, ZNF146, ZNF154, ZNF17, ZNF197, ZNF217, ZNF227, ZNF253, ZNF254, ZNF273, ZNF28, ZNF280B, ZNF287, ZNF345, ZNF367, ZNF418, ZNF468, ZNF480, ZNF507, ZNF518B, ZNF519, ZNF550, ZNF551, ZNF567, ZNF597, ZNF614, ZNF627, ZNF644, ZNF649, ZNF664, ZNF675, ZNF677, ZNF681, ZNF703, ZNF708, ZNF736, ZNF749, ZNF770, ZNF782, ZNF791, ZNF792, ZNF805, ZNF831, ZNF845, ZNF860, ZNF92, ZRANB1, ZSCAN12, ZSCAN32, ZZZ3
Column: 41541_2025_1121_MOESM3_ESM.csv--Ensembl_Gene_ID

Genes (1293): ABCB1, ABCB10, ABCC4, ABCD2, ABHD5, ABLIM1, ABTB3, ACADM, ACADSB, ACER3, ACP3, ACSL1, ACSS2, ACVR2B, ADAM23, ADAMTSL4, ADAP1, ADAP2, ADCY3, ADCY7, ADGRE1, ADGRE2, ADGRG3, ADM, ADM2, ADSS2, AFDN, AGA, AGPAT2, AGPAT5, AGTRAP, AHSP, AIDA, AIF1, AK5, AKAP11, AKTIP, ALDH1A1, ALDH3B1, ALDH5A1, ALPK1, AMIGO1, ANK1, ANKHD1, ANKLE1, ANKRD13C, ANKRD22, ANKRD28, ANKRD36C, ANO10, ANPEP, ANXA2, ANXA5, AP1AR, AP1S3, AP5B1, APC, APOBEC3A, APOBR, AQP3, AQP9, ARFGEF1, ARFGEF2, ARHGAP26, ARHGAP5, ARHGEF4, ARHGEF40, ARID3A, ARL11, ARMC1, ARPC1B, ARRDC3, ASCC3, ASGR1, ASGR2, ASRGL1, ATAD2, ATE1, ATF2, ATF3, ATG9A, ATL2, ATOSA, ATOSB, ATP10D, ATP11B, ATP5ME, ATP6V0A1, ATP6V0D1, ATP8A1, ATP8B1, ATP8B2, ATP9A, ATRN, AVIL, AXIN2, B3GNT2, BASP1, BATF, BATF3, BAZ1A, BBS10, BCAT1, BCL2A1, BCL2L1, BCL3, BCL6, BCL9, BCL9L, BDH2, BECN1, BICRAL, BIRC5, BLOC1S1, BLTP1, BLVRA, BLVRB, BMPR2, BORA, BPGM, BRI3, BRPF3, BST1, BST2, BTAF1, BTBD3, C16orf54, C19orf38, C1GALT1, C1QA, C1QB, C1QC, C1QTNF6, C21orf91, C3AR1, C5AR1, C5AR2, C6orf120, C9orf78, CA1, CA13, CAAP1, CACHD1, CACNA1A, CAMK2D, CAMK4, CAMP, CAMSAP2, CAPG, CARD9, CARNMT1, CASD1, CASP1, CASS4, CBLL1, CCDC141, CCDC142, CCDC200, CCDC88A, CCL28, CCNK, CCNT2, CCPG1, CCR1, CCR2, CCR4, CD14, CD151, CD163, CD200R1, CD27, CD28, CD300C, CD300E, CD300H, CD302, CD34, CD36, CD38, CD3G, CD5, CD63, CD8A, CD8B2, CD9, CDA, CDC14A, CDC34, CDC42EP3, CDC42EP4, CDC42SE2, CDCA7L, CDK14, CDK17, CDK5R1, CDKN1C, CDKN2AIP, CDR2, CEACAM3, CEACAM4, CEBPB, CEBPD, CENPC, CEP120, CEP128, CERS2, CERS6, CETP, CFAP298, CFAP97, CHML, CHMP4A, CHST10, CILK1, CIMAP1B, CKAP2, CKAP4, CLC, CLDND1, CLEC12A, CLEC1B, CLEC4D, CLEC4E, CLINT1, CLMN, CLPX, CLSPN, CLU, CMPK2, CMTM5, CMTR2, CNOT1, CNPY2, CNTLN, CNTRL, COG5, COL6A2, COL6A3, CORO2A, CORO7, COX11, CPLANE1, CPT1A, CR2, CREB5, CREBL2, CREG1, CRISPLD2, CRTAM, CRY1, CSF3R, CSGALNACT1, CSGALNACT2, CSNK2B, CSTA, CTBS, CTIF, CTNNA1, CTSA, CTSB, CTSD, CTSF, CTSO, CTU1, CXCR1, CYFIP1, CYP1B1, CYP27A1, CYSTM1, DACH1, DCAF17, DCHS1, DCK, DCUN1D4, DEFA1, DEFA1B, DEFA3, DENND11, DENND6A, DENND6B, DGAT2, DIMT1, DIPK1A, DIXDC1, DLAT, DMPK, DMTN, DMXL1, DNAAF10, DNAJC14, DOCK10, DOCK5, DOCK9, DOK1, DOK3, DOP1A, DPH6, DPM2, DPP4, DPY19L4, DRC2, DRC8, DSC1, DTD2, DUSP14, DUSP16, DUSP18, DUSP3, DUSP6, DYRK2, DYSF, E2F2, EBLN2, EDAR, EDEM1, EFCAB14, EFNA1, EHBP1L1, EIF2AK2, EIF3L, ELAPOR2, ELF1, EMILIN2, ENPP4, EPB41L3, EPB42, EPC2, EPHA1, EPHA4, EPHX1, EPHX2, EPN1, EPPK1, ERAP1, ERBIN, ERCC5, ERCC6L2, ERICH1, ERVH48-1, ESAM, ESCO1, ESF1, ESYT2, ETAA1, ETFBKMT, ETS1, EXTL2, F13A1, F5, FAH, FAM107B, FAM111B, FAM13B, FAM171A1, FAM20C, FAM89A, FAM89B, FAM8A1, FANCM, FAXDC2, FBLN7, FBN2, FBXL14, FBXL18, FBXL3, FBXO30, FBXO6, FCER1A, FCER1G, FCGBP, FCGR1A, FCGR2A, FCGR3B, FCN1, FCRL2, FCRL6, FEM1A, FES, FFAR2, FGD2, FGD4, FGFBP2, FKBP8, FLVCR2, FNDC3A, FOLR3, FOS, FOXO3B, FPR1, FPR2, FRMD4A, FRS2, FSTL3, FTL, FUBP3, FUT7, FZD6, G2E3, GAB2, GAL3ST4, GALK1, GALNT11, GALNT12, GAS6, GAS7, GASK1B, GBGT1, GBP3, GCA, GCNT4, GCSAM, GFI1, GFOD1, GGACT, GIMAP6, GLIPR2, GLT1D1, GLUL, GMPR, GNA15, GNG2, GNPDA2, GNPNAT1, GOLGA7, GOLGA8B, GPA33, GPR15, GPR162, GPR183, GPR35, GPX7, GRAP, GRINA, GRIP1, GRPEL2, GSDMB, GSTCD, GZMA, GZMK, H1-2, H2AJ, H2BC5, H4C8, HAAO, HAL, HAUS3, HBA1, HBA2, HBB, HBD, HBG1, HBG2, HBM, HBP1, HBQ1, HCFC2, HCK, HELB, HELQ, HELZ2, HERC5, HES1, HIBADH, HIF1A, HIP1, HIPK1, HIVEP1, HIVEP2, HK3, HLCS, HLTF, HLX, HMBOX1, HMG20A, HMOX1, HOMER3, HOOK1, HOOK2, HOOK3, HP, HPCAL4, HPGD, HPS3, HRH2, HSBP1L1, HSP90AA1, HSPA13, HSPA6, IBTK, ICAM2, ICOS, IDH1, IFI27, IFI35, IFI44, IFI44L, IFI6, IFIT1, IFIT1B, IFIT2, IFIT3, IFITM2, IFITM3, IFT80, IGF1R, IGF2BP2, IGSF6, IKZF2, IKZF5, IL1B, IL1RAP, IL1RN, IL23A, IL2RB, IMPA2, IMPACT, IMPDH1, INAFM1, INKA2, INPP4B, IRAG1, IRAK1BP1, IRAK2, IRAK3, IRF1, IRF7, IRF9, ISG15, ISOC1, ITGA4, ITGA6, ITGAM, ITGB1, ITGB7, ITK, ITPR3, ITSN1, IVNS1ABP, JAM3, JAML, JDP2, JOSD2, JRKL, KBTBD4, KCNA3, KCNE3, KCNJ15, KCNJ2, KCNK6, KCNMB1, KCNQ5, KDM3A, KIAA0930, KIAA1143, KIAA1671, KIF13A, KIFBP, KLC1, KLF1, KLF11, KLF12, KLF16, KLF3, KLHL3, KLHL9, KLRC1, KLRG1, KLRK1, KNOP1, KPNA6, KPTN, KRT1, LANCL1, LATS1, LBH, LBR, LCLAT1, LDLRAD4, LEF1, LEPROTL1, LGALS1, LGALS3, LGALS9, LHFPL2, LIG4, LILRA1, LILRA2, LILRA5, LILRA6, LILRB1, LILRB2, LILRB3, LILRB4, LIMA1, LIN9, LMAN1, LMBR1, LMLN, LMO2, LOC102723407, LOC102724594, LOC102724971, LOXL3, LPAR2, LPCAT3, LRFN4, LRG1, LRIG1, LRP1, LRP3, LRP6, LRRC25, LRRC37B, LRRC8C, LRRFIP1, LRRN3, LRTOMT, LSR, LST1, LTB4R, LTBR, LTF, LY6E, LY96, LYL1, LYSMD3, LZTR1, MAFB, MAFG, MAGI3, MAML2, MAN1C1, MANEA, MAP10, MAP3K11, MAP3K20, MAP3K6, MAP4K3, MAPK6, MARCO, MARS2, MAT2B, MATCAP1, MBNL2, MBOAT7, MBTD1, MCEMP1, MCFD2, MCM9, MEF2A, MEMO1, MEST, METRNL, MEX3C, MFAP3, MGAT4A, MGST1, MGST2, MICAL2, MIIP, MILR1, MIMS2, MINPP1, MKNK1, MKRN2, MLKL, MMP25, MNDA, MON2, MORC3, MPHOSPH8, MPP7, MRAS, MRC2, MREG, MROH6, MRPL50, MRPS22, MRTFB, MS4A4A, MS4A7, MSH2, MSRB1, MT-ATP8, MT-CO1, MT-ND4L, MT-ND5, MTARC1, MTERF2, MTF1, MTMR11, MTPAP, MTUS1, MVB12A, MX1, MX2, MXD1, MYB, MYEF2, MYL4, MYOF, MYSM1, N4BP2L2, NABP1, NACC2, NAGK, NAIP, NAMPT, NBEA, NCAPD3, NCAPG2, NCF2, NCF4, NCK1, NCOA2, NDFIP2, NECTIN2, NEDD1, NEK7, NELL2, NEMP1, NET1, NEURL1, NEXN, NFAM1, NFE2, NFIX, NFKBIB, NFYA, NIBAN1, NIBAN2, NICOL1, NIF3L1, NIPA1, NKD1, NLRC3, NLRC4, NLRP12, NNT, NOCT, NOD2, NOG, NPAS2, NPAT, NPHP3, NPL, NPRL3, NQO2, NR1D2, NR2C2, NRG1, NRGN, NRIP1, NT5E, NTNG2, NUCB1, NUDT16, NUP153, NUP54, OAS1, OAS3, OASL, OGFR, OLFM2, OSBP2, OSCAR, OSM, OTOF, OTUD4, OTUD6B, P2RX7, P2RY14, P2RY2, PABIR1, PADI2, PALB2, PALS1, PANK4, PAQR3, PAQR8, PARL, PARM1, PARP9, PARVG, PASK, PAWR, PDCD4, PDE1B, PDE3B, PDE4A, PDE4B, PDE4D, PDGFD, PDIK1L, PDLIM5, PDLIM7, PDXK, PDZD8, PDZK1IP1, PEAK3, PELI3, PER2, PEX3, PFKFB4, PGD, PGPEP1, PHC3, PHETA1, PHF2, PHIP, PHLDB2, PHOSPHO1, PIBF1, PIGK, PIGL, PIGW, PIK3IP1, PIK3R1, PIKFYVE, PILRA, PIM1, PIM3, PKIA, PKM, PLAUR, PLB1, PLBD1, PLCL1, PLCXD2, PLD1, PLEKHO2, PLIN3, PLOD1, PLPP6, PLPPR2, PLSCR1, PLVAP, PLXND1, POFUT3, POLR2J3, POMGNT2, POU2F2, POU5F2, PPBP, PPIG, PPM1N, PPP1R15B, PPP1R2B, PPP2R2B, PRAM1, PRKAA1, PRKACB, PRKAR2A, PRKCD, PRKCH, PRKD3, PRMT9, PROCA1, PRPF39, PRR11, PRR29, PRRG4, PRSS23, PSPN, PSRC1, PTAFR, PTBP2, PTCH1, PTGDR, PTGER4, PTK6, PTMS, PTPN11, PTPN22, PTPRC, PTPRK, PTPRM, PXYLP1, PYCARD, PYGL, QPCT, R3HDM1, RAB20, RAB27A, RAB31, RAB32, RAB34, RAB3D, RAB3IP, RAB43, RAB5C, RAB8B, RABAC1, RAC1, RAD21, RAMAC, RANBP6, RAP2A, RASA1, RASA2, RASGRP1, RASGRP4, RASSF3, RASSF4, RBL1, RBL2, RBM43, RBM47, RBPJ, RCAN3, RCN2, RCN3, RECK, RECQL, RESF1, RETN, REV3L, RFC3, RFFL, RFX7, RGCC, RGL1, RGPD8, RGS16, RGS2, RHD, RILP, RIN1, RIN2, RINT1, RLIG1, RMP64, RNASE2, RNF138, RNF144A, RNF149, RNF175, RNF24, RNF38, ROBO1, ROGDI, RORA, RORC, RRAS, RRBP1, RRP12, RSAD2, RSKR, RSPH3, RTN2, RUNX2, RXRA, RYK, S100A10, S100A11, S100A12, S100A4, S100A6, S100A8, S100A9, S100P, S100Z, S1PR1, SACM1L, SACS, SALL2, SAMD3, SAMD4A, SAMHD1, SARDH, SATB1, SBNO2, SCAF8, SDC3, SDR42E1, SEC23A, SECTM1, SELENBP1, SEMA4A, SENP7, SERINC2, SERPINA1, SERPINB1, SERPINB6, SERPING1, SERTAD1, SGMS1, SH2B2, SH3BP1, SH3YL1, SHPRH, SHROOM1, SIGLEC1, SIGLEC14, SIGLEC16, SIGLEC7, SIGLEC9, SIL1, SINHCAF, SIPA1L2, SIRPA, SKAP2, SKIC3, SLAIN1, SLC11A1, SLC12A9, SLC14A1, SLC15A2, SLC15A3, SLC16A1, SLC16A3, SLC23A2, SLC24A4, SLC25A15, SLC25A23, SLC25A37, SLC25A39, SLC2A6, SLC31A1, SLC35D1, SLC36A1, SLC38A1, SLC38A2, SLC39A10, SLC39A6, SLC40A1, SLC43A3, SLC4A1, SLC60A2, SLC7A7, SLC7A8, SLCO3A1, SLCO4C1, SLX9, SMAD1, SMAD7, SMARCAD1, SMCO4, SMIM5, SMOX, SNCA, SOCS1, SOCS3, SORT1, SOS2, SP110, SP4, SPAG16, SPATS2L, SPI1, SPIN1, SPINT1, SPON1, SPRY2, SPTB, SPTBN1, SRBD1, SRGAP2B, SRGAP2C, SSBP2, ST6GAL1, STAB1, STAC3, STAG1, STAT3, STEAP4, STK3, STRADA, STXBP2, STXBP5, STYX, SUCLG2, SUCO, SULT1A1, SUN1, SUSD3, SYTL2, TAB2, TACC1, TAF2, TAGAP, TAL1, TALDO1, TANC2, TASOR2, TASP1, TBC1D4, TBC1D9, TBCCD1, TBXAS1, TC2N, TCAF2, TCEA1, TCF12, TCF7L2, TCIRG1, TCN2, TCTN2, TDRD9, TDRKH, TENT5A, TESC, TESPA1, TET1, TEX2, TFB2M, TGFBI, TGFBR1, TGFBR2, TGM2, THAP12, THAP5, THEMIS, THEMIS2, TIGAR, TLR2, TM9SF1, TMCC1, TMEM106A, TMEM106B, TMEM121B, TMEM123, TMEM128, TMEM14A, TMEM150B, TMEM176A, TMEM176B, TMEM184C, TMEM209, TMEM263, TMEM38A, TMEM63C, TMEM86B, TMOD1, TNFAIP3, TNFRSF10C, TNFRSF1B, TNFRSF8, TNFSF13B, TNIK, TNKS2, TNNT1, TNS1, TOB1, TOM1, TOR1AIP1, TOR4A, TOX, TP53I3, TPP2, TRAP1, TRAPPC5, TRAPPC8, TRAT1, TREM1, TRIB2, TRIM23, TRIM25, TRIM32, TRIM37, TRIM56, TRIM58, TRIQK, TRMT11, TRMT61B, TRPM7, TRUB1, TSC22D2, TSHZ3, TSPO, TSPYL4, TUBB2A, TUBGCP5, TVP23B, TWSG1, TXNDC16, TYMP, TYROBP, UBE4A, UBR3, UBTD1, UFM1, ULK2, USP25, USP34, USP37, USP38, USP46, USP53, USP8, VASH1, VCAN, VDR, VIM, VNN1, VPS13B, VPS54, VPS9D1, VSTM1, VWA8, WAPL, WARS1, WASF1, WDFY3, WDHD1, WIPF2, WSB1, WWP1, XAF1, XPO4, XPR1, YBX3, YES1, YIPF4, YPEL2, ZBED3, ZBTB1, ZBTB18, ZBTB2, ZBTB20, ZBTB21, ZBTB38, ZBTB41, ZBTB47, ZBTB6, ZBTB7A, ZC3H11B, ZCCHC14, ZCCHC4, ZDBF2, ZDHHC17, ZDHHC2, ZDHHC20, ZEB1, ZFAND1, ZFHX3, ZFP1, ZFP30, ZFP36L2, ZFR, ZKSCAN7, ZMYND11, ZNF100, ZNF107, ZNF140, ZNF146, ZNF154, ZNF17, ZNF197, ZNF217, ZNF227, ZNF253, ZNF254, ZNF273, ZNF28, ZNF280B, ZNF287, ZNF345, ZNF367, ZNF418, ZNF468, ZNF480, ZNF507, ZNF518B, ZNF519, ZNF550, ZNF551, ZNF567, ZNF597, ZNF614, ZNF627, ZNF644, ZNF649, ZNF664, ZNF675, ZNF677, ZNF681, ZNF703, ZNF708, ZNF736, ZNF749, ZNF770, ZNF782, ZNF791, ZNF792, ZNF805, ZNF831, ZNF845, ZNF860, ZNF92, ZRANB1, ZSCAN12, ZSCAN32
Column: 41541_2025_1121_MOESM3_ESM.csv--Ensembl_Gene_Name

Genes (1274): AASDHPPT, ABCA5, ABCC4, ABCD2, ABI3, ABLIM1, ABRAXAS1, ACADSB, ACO2, ACP3, ACSL1, ACVR2B, ADAM17, ADAMTSL4, ADAP1, ADAP2, ADCY7, ADD3, ADGRE2, ADGRE5, ADM, AGL, AGPAT2, AGTRAP, AHCTF1, AHCYL2, AHSP, AIDA, AIF1, AIRIM, AKAP11, AKAP5, AKT3, ALDH3B1, ALDH5A1, ALG10B, ALKBH8, AMIGO1, ANKAR, ANKEF1, ANKHD1, ANKIB1, ANKRD13C, ANKRD22, ANKRD28, ANKRD33B, ANPEP, ANXA2, ANXA5, AP1AR, AP5B1, APC, APOBEC3A, APOBR, APOL1, AQP9, ARAP3, ARFGEF1, ARFGEF2, ARHGAP12, ARHGEF10L, ARHGEF40, ARL11, ARL5B, ARPC4, ARRDC3, ASCC3, ASCL2, ASGR1, ASGR2, ASH1L, ASPM, ASRGL1, ASTE1, ATAD2B, ATE1, ATF2, ATF3, ATF5, ATG2B, ATOSA, ATOSB, ATOX1, ATP10D, ATP11B, ATP13A3, ATP6V0B, ATP6V0D1, ATP8A1, ATP8A2, AXIN2, B3GNT2, BATF, BATF3, BBS10, BCL2A1, BCL3, BCL6, BDH2, BEND4, BEST1, BICRAL, BIRC6, BLTP1, BLTP3A, BLVRA, BLVRB, BORA, BORCS6, BRI3, BRMS1, BRPF3, BRWD1, BST1, BST2, BTAF1, C16orf54, C19orf38, C1QA, C1QB, C1QC, C1orf54, C21orf91, C3AR1, C5AR1, C5AR2, C5orf22, C5orf24, C6orf120, CACHD1, CACNA1A, CALHM6, CAMK4, CAMSAP2, CAP1, CAPG, CAPN7, CARD16, CARD9, CARMIL1, CARNMT1, CASD1, CASP1, CASS4, CATSPER1, CBLL1, CCDC107, CCDC126, CCDC141, CCDC149, CCDC159, CCDC200, CCNG1, CCNG2, CCNK, CCNT2, CCR1, CCR4, CCSER2, CD14, CD163, CD200R1, CD27, CD28, CD300C, CD300E, CD300H, CD300LB, CD300LF, CD33, CD34, CD36, CD63, CD93, CDA, CDC14A, CDC14B, CDC42EP4, CDK17, CDK5R1, CDKN1A, CDKN1C, CDR2, CEACAM3, CEACAM4, CEBPA, CEBPB, CEBPD, CENPC, CEP120, CEP128, CEP170, CEP350, CEP68, CEP97, CEPT1, CERS6, CETP, CFAP97, CFD, CFL2, CHMP4A, CILK1, CIMAP1B, CITED4, CKAP2, CKAP4, CLEC12A, CLEC4D, CLEC4E, CLINT1, CNOT1, CNOT6, CNOT6L, CNPY3, CNST, CNTNAP2, COBLL1, COG3, COL19A1, COL6A3, CORO7, CPLANE1, CPPED1, CR2, CREB5, CRISPLD2, CSF3R, CSGALNACT1, CST3, CSTA, CTIF, CTSB, CTSD, CTSO, CTSZ, CTU1, CUEDC1, CYFIP1, CYP1B1, CYP27A1, CYSTM1, DACH1, DCAF17, DCHS1, DCK, DDAH2, DDHD2, DENND11, DENND6A, DENND6B, DGAT2, DHX58, DIP2B, DIPK1A, DIXDC1, DLAT, DLG4, DMXL1, DNAJB4, DNAJC14, DOCK9, DOK1, DOK3, DPP4, DPY19L4, DRAP1, DSC1, DSC2, DTD2, DUSP1, DUSP14, DUSP3, DUSP5, DUSP6, DYRK2, DYSF, E2F2, EBLN2, EDAR, EDEM1, EFCAB14, EFCAB7, EFHD2, EGR1, EHBP1L1, EIF3L, EIF4EBP1, ELAPOR1, ELAPOR2, ELF1, ELK4, ELOVL5, EMB, EMILIN2, ENPP4, ENTPD5, EOGT, EPB41L3, EPB42, EPC2, EPHA4, EPN1, ERAP1, ERCC5, ERCC6L2, ERVH48-1, ESCO1, ETAA1, ETS1, ETV3, EXTL2, F5, FAM111B, FAM117B, FAM135A, FAM13B, FAM20C, FAM89A, FAM89B, FBN2, FBP1, FBXL19, FBXL3, FBXO11, FBXO3, FBXO30, FBXO6, FCER1A, FCER1G, FCGR1A, FCGR2A, FCGR3B, FCN1, FES, FFAR2, FGD4, FGR, FHIP2A, FIGNL1, FIRRM, FKTN, FLVCR2, FNDC3A, FOLR3, FOS, FOXN2, FOXO3B, FPR1, FPR2, FRS2, FSTL3, FTL, FUOM, FUT7, FZD2, FZD6, G2E3, GAA, GABPA, GADD45B, GALNT7, GAS2L1, GAS6, GASK1B, GBGT1, GCA, GCNT4, GCSAM, GFM2, GLB1L, GLT1D1, GLUL, GNA13, GNA15, GNPDA2, GOLGA7, GORAB, GPAM, GPBAR1, GPR15, GPR160, GPR162, GPR183, GPR35, GPX7, GRINA, GRN, GRPEL2, GSDMD, GSTCD, GTF2A1, GZMK, H1-0, H1-2, HAAO, HACE1, HAUS6, HBA1, HBA2, HBD, HBG1, HBG2, HBM, HBP1, HCK, HDAC9, HEATR1, HEATR5B, HECTD1, HELB, HELZ2, HERC5, HIPK1, HIVEP1, HIVEP2, HK3, HLTF, HLX, HMG20A, HMOX1, HOMER3, HOOK1, HP, HPCAL4, HPGD, HPS3, HRH2, HS3ST3B1, HSF5, HSPA13, HSPA1B, HSPA6, IBTK, ICE1, ICE2, ICOS, IER5L, IFI27, IFI27L2, IFI35, IFI44, IFI44L, IFI6, IFIT1, IFIT3, IFITM2, IFITM3, IFT80, IGSF6, IKZF2, IKZF5, IL15RA, IL1B, IL1RN, IL23A, IL6ST, IL7R, IMPA2, IMPDH1, INAFM1, INKA2, INPP4B, INTS2, IRAG1, IRAK2, IRF1, IRF7, ISG15, ITCH, ITGA1, ITGA4, ITGA6, ITGAX, ITGB1, ITGB7, ITPR3, ITPRIPL2, JAM3, JDP2, JOSD2, JRKL, KANSL1L, KBTBD4, KCNA3, KCNE3, KCNJ15, KCNJ2, KCNK6, KCNMB1, KCNQ5, KCTD15, KCTD3, KCTD9, KDM3A, KIAA0930, KIAA1586, KLF1, KLF12, KLF3, KLHDC1, KLHDC7B, KLHDC8B, KLHL14, KLHL28, KLHL3, KLRC1, KLRK1, KMT2C, LANCL1, LAP3, LATS1, LBR, LDB2, LDLRAD4, LEF1, LGALS1, LGALS2, LGALS9, LIG4, LILRA1, LILRA2, LILRA5, LILRA6, LILRB1, LILRB2, LILRB3, LILRB4, LIN9, LMAN1, LMBRD2, LMO2, LMO7, LNX2, LOC122513141, LPAR2, LRG1, LRIG1, LRMDA, LRP1, LRP6, LRRC23, LRRC25, LRRC4, LRRC8B, LRRN3, LSM11, LSR, LST1, LTBR, LTN1, LY6E, LY96, LYL1, LYSMD3, LZTFL1, MAFB, MAML2, MAN2A1, MANEA, MAP10, MAP3K11, MAP3K6, MAP4K3, MAP4K5, MAPK6, MARCKS, MARCO, MARS2, MAT2A, MATCAP1, MBLAC2, MBNL2, MBOAT7, MBTD1, MCEMP1, MCM2, MCM9, MCOLN1, MDFIC, MED13, MED21, MED23, MEF2A, MEFV, MEMO1, MEST, METRNL, MEX3C, MFAP3, MFSD6, MGA, MGAT4A, MGST1, MIB1, MIER3, MIIP, MILR1, MKRN2, MLLT11, MME, MMP25, MNDA, MORC3, MPP7, MROH6, MRPS34, MRTFB, MS4A4A, MS4A6A, MS4A7, MSH2, MSR1, MSRB1, MT2A, MTARC1, MTMR11, MTMR2, MTNAP1, MTR, MTUS1, MTX3, MX1, MX2, MXD3, MYB, MYBL1, MYEF2, MYL4, MYOF, MYSM1, NAGK, NAIP, NAMPT, NAT14, NAV1, NBEA, NBPF3, NCAPG2, NCF1, NCF2, NCF4, NCOA2, NCOA3, NDFIP2, NDUFA13, NDUFA9, NECTIN2, NEDD4, NEK4, NEK7, NELL2, NEMP1, NET1, NEURL1, NEXN, NFAM1, NFE2, NFIX, NFYA, NIBAN2, NICOL1, NIPA1, NLRC4, NLRP12, NNT, NOD2, NOG, NPAS2, NPAT, NPDC1, NPIPB15, NPL, NR1D2, NR2C2, NRG1, NRIP1, NT5E, NTNG2, NTSR1, NUDT16, NUFIP2, NUP153, NUS1, OAF, OAS1, OAS3, OASL, OGFR, OPN3, ORC3, OSBPL1A, OSBPL8, OSCAR, OSM, OTOF, OTUD4, OTUD6B, OXR1, P2RY13, P2RY14, P2RY2, PADI2, PALB2, PALS1, PAN2, PANK3, PAQR3, PAQR8, PARD6B, PARL, PARP12, PARP15, PARS2, PARVG, PCBP1, PDCD6, PDE1B, PDE3B, PDE4B, PDGFD, PDIK1L, PDLIM5, PDLIM7, PDXK, PDZD8, PEAK3, PEG10, PER2, PFKFB4, PGD, PHC2, PHC3, PHETA1, PHETA2, PHLDB2, PHLPP2, PHOSPHO1, PIBF1, PIGF, PIGH, PIGL, PIGW, PIK3CA, PIK3R1, PIK3R4, PIKFYVE, PILRA, PKIA, PKN2, PLA2G7, PLAG1, PLAUR, PLB1, PLBD1, PLCL1, PLCXD2, PLD1, PLEKHA8, PLEKHF2, PLEKHO2, PLIN3, PLK4, PLPPR2, PLSCR1, PLXNA4, PLXNB2, PLXND1, PNPLA6, POLI, POLR2J3, POU2F2, POU5F2, PPFIBP1, PPM1F, PPM1N, PPP1R15B, PPTC7, PRAM1, PRIMPOL, PRKAA1, PRKAB2, PRKACB, PRKCD, PRKCI, PRKD3, PRKRA, PRMT2IP, PROCA1, PRPF39, PRR11, PRRG4, PSAP, PSTPIP1, PTAFR, PTAR1, PTBP2, PTCH1, PTK6, PTPN11, PTPN22, PTPRC, PTPRK, PXYLP1, PYCARD, PYGL, QSOX1, R3HDM1, RAB20, RAB27B, RAB31, RAB32, RAB33B, RAB34, RAB5C, RAB8B, RAD21, RALB, RANBP2, RANBP6, RAP2A, RAPGEF2, RASA1, RASA2, RASGRP1, RASGRP4, RASSF4, RBAK, RBBP9, RBL2, RBM12B, RBM47, RBP7, RCAN3, RCBTB1, RCN2, RECK, RECQL, RESF1, RETN, REV3L, RFFL, RFX7, RGCC, RGS16, RGS2, RHOB, RHOBTB3, RHOC, RIN1, RIN2, RINT1, RNASE2, RNF111, RNF138, RNF144A, RNF175, RNF19A, RNF24, RNF38, ROBO1, ROGDI, RORA, RRAS, RRP12, RSAD2, RSPH3, RTKN2, RTL6, RTN2, RTTN, RUNX2, RUSC2, RXRA, RYK, S100A10, S100A11, S100A12, S100A4, S100A6, S100A8, S100A9, S100P, S100Z, S1PR1, SACS, SALL2, SAMD4A, SAMTOR, SAT2, SATB1, SCAF8, SCRN3, SCYL2, SDC3, SDHAF3, SEC23A, SEC24B, SECISBP2L, SECTM1, SEL1L3, SELENBP1, SEMA4A, SENP7, SEPSECS, SERINC2, SERPINA1, SERPINB6, SERPINF2, SERPING1, SERTAD1, SERTAD3, SESN3, SGTB, SH2B2, SH3BP1, SH3BP4, SH3TC1, SH3YL1, SHPRH, SHROOM1, SIGLEC1, SIGLEC14, SIGLEC16, SIGLEC7, SIGLEC9, SIKE1, SIL1, SINHCAF, SIPA1L2, SIRPA, SIRPB1, SKAP2, SKIC3, SLAIN1, SLC10A7, SLC11A1, SLC12A2, SLC15A3, SLC16A10, SLC16A3, SLC16A7, SLC19A2, SLC23A2, SLC24A4, SLC25A15, SLC25A36, SLC25A46, SLC26A2, SLC27A1, SLC27A3, SLC2A6, SLC31A1, SLC35D1, SLC35G1, SLC37A2, SLC38A1, SLC39A10, SLC40A1, SLC43A2, SLC43A3, SLC49A3, SLC4A1, SLC4A7, SLC6A12, SLC7A7, SLC7A8, SLC8A1, SLC9B2, SLCO4C1, SLFN5, SLMAP, SLX4IP, SMAD5, SMAD7, SMARCAD1, SMARCD3, SMCO4, SMG1, SMURF2, SNX16, SNX25, SOCS1, SOCS3, SOCS4, SOCS5, SORT1, SOS1, SP3, SP4, SPAG16, SPATS2L, SPHK1, SPI1, SPIN1, SPINT1, SPON1, SPRY2, SPTB, SPTBN1, SQOR, SRC, SRGAP2B, SSBP2, STAB1, STAC3, STAG1, STAT2, STEAP4, STK3, STXBP2, STXBP4, STYX, SUCO, SULF2, SULT1A1, SUN1, SYNJ1, SYTL2, TAB2, TAF2, TAGLN, TALDO1, TANC2, TASOR2, TASP1, TATDN1, TBC1D14, TBC1D4, TBCCD1, TBXAS1, TC2N, TCEA1, TCF12, TCF7L2, TCIRG1, TCN2, TDRD9, TEDC1, TENT5A, TESC, TET1, TFPT, TGFBI, TGFBR2, TGM2, THAP12, THAP5, THAP6, THAP9, THEMIS, THEMIS2, TIPARP, TMEM106A, TMEM106B, TMEM121B, TMEM150B, TMEM161B, TMEM169, TMEM176A, TMEM176B, TMEM184C, TMEM237, TMEM243, TMEM38A, TMEM51, TMEM63C, TMEM91, TMTC3, TMTC4, TMX3, TNFAIP2, TNFRSF10C, TNFRSF1B, TNFRSF8, TNFSF10, TNFSF13B, TNFSF4, TNIK, TNKS, TNKS2, TNNI2, TNNT1, TNS1, TOB1, TOGARAM1, TOM1, TOMM5, TOP2B, TP53I3, TPP2, TPPP3, TRAPPC6B, TRAPPC8, TRAT1, TREM1, TRIM23, TRIM32, TRIM37, TRPM7, TRUB1, TSHZ3, TSLIG2, TSPO, TSPYL4, TST, TSTD2, TUBB1, TUBB2A, TVP23B, TWSG1, TXNDC16, TYMP, TYROBP, UBE2L6, UBE4A, UBR1, UBR3, UBR5, UBTD1, UFM1, UHMK1, UNC93B1, UPK3A, UPP1, USF3, USP25, USP34, USP37, USP38, USP45, USP46, USP47, USP53, USP6NL, VAMP5, VASH1, VCAN, VCF1, VDR, VENTX, VPS13A, VPS13B, VPS9D1, VSTM1, VWA8, WARS1, WASHC1, WASL, WDFY3, WDHD1, WDR73, WNT5B, WWP1, WWTR1, XPO4, XPR1, XYLT1, YES1, YOD1, YPEL2, ZBED4, ZBP1, ZBTB1, ZBTB10, ZBTB11, ZBTB21, ZBTB26, ZBTB38, ZBTB41, ZBTB47, ZBTB6, ZCCHC14, ZCCHC4, ZDBF2, ZDHHC2, ZDHHC20, ZEB1, ZFP3, ZFP30, ZFP36L2, ZFP62, ZFR, ZKSCAN8, ZMYM1, ZMYM2, ZMYM4, ZMYM5, ZMYND11, ZNF10, ZNF100, ZNF107, ZNF134, ZNF138, ZNF140, ZNF146, ZNF154, ZNF155, ZNF175, ZNF184, ZNF197, ZNF217, ZNF235, ZNF253, ZNF254, ZNF257, ZNF260, ZNF28, ZNF280B, ZNF304, ZNF33A, ZNF345, ZNF354C, ZNF367, ZNF382, ZNF385A, ZNF418, ZNF420, ZNF441, ZNF443, ZNF470, ZNF484, ZNF486, ZNF507, ZNF510, ZNF511, ZNF518A, ZNF518B, ZNF519, ZNF525, ZNF529, ZNF540, ZNF543, ZNF550, ZNF567, ZNF569, ZNF571, ZNF595, ZNF608, ZNF614, ZNF615, ZNF644, ZNF654, ZNF664, ZNF675, ZNF678, ZNF680, ZNF681, ZNF69, ZNF70, ZNF703, ZNF708, ZNF717, ZNF736, ZNF737, ZNF749, ZNF761, ZNF770, ZNF776, ZNF780A, ZNF782, ZNF790, ZNF792, ZNF805, ZNF829, ZNF83, ZNF852, ZNF860, ZNF92, ZRANB1, ZSCAN12, ZSCAN32, ZWILCH, ZZZ3
Column: 41541_2025_1121_MOESM4_ESM.csv--Ensembl_Gene_ID

Paper: PMC12340147 (part 1 of 2)
